Paper: PMC11082675
Source: Rummagene, which extracts columns of genes from supplementary tables. Genes are given as human symbols even where the study used another organism, and not in the table's order.

Column: tcr-13-04-1642.nxml-Table_1-Gene
Genes (9): TAP1, ABCB7, ABCB6, ABCB1, ABCB9, ABCB4, TAP2, ABCB8, ABCB10

Column: tcr-13-04-1642-supplementary.pdf-0-Gene
Genes (6): ABCB1, ABCB5, ABCB4, TAP1, ABCB6, TAP2

Column: tcr-13-04-1642-supplementary.pdf-1-Gene
Genes (5): ABCB7, ABCB10, ABCB11, ABCB9, ABCB8
